Source: Rummagene, which extracts columns of genes from supplementary tables. Genes are given as human symbols even where the study used another organism, and not in the table's order.

Genes (5): WDR49, HPCA, GMPR, CLIP3, ORAI2
Column: Table_2.XLSX-DEGs_from_each_comparison-GSE36980_TC
Caption: healthy brain samples, and 16,810 DEGs (79.76%) were reported in at least two comparisons (**Supplementary File S2**)  The DEGs from each comparison  Click here for additional data file

Genes (1004): COX19, TEPSIN, SELENOM, FBXO36, MX1, STH, PYCR3, MRGPRF, TSHR, SIDT1, RNMT, FBLN7, MAP1LC3A, ABCG1, NR4A3, C17orf58, LYG1, ACTR1B, NLRP2, FREM3, CPLX1, RNF128, SLC16A14, GAS2L3, RBM14, LNP1, PSMA5, DNAL4, CHSY3, RAPGEF3, CLMN, FBXW7, TMEM179, PAPOLA, HOMER3, ANXA9, CHML, HMGCS1, SCG2, JMJD6, PARVB, TRPM7, SHOC1, NAT16, EPAS1, IKBKB, ABCC2, PCDHGA1, ADORA2A, SCN11A, AGBL4, HGSNAT, COL24A1, PLXNB1, OXCT1, EPCIP, CASC3, NCR3LG1, CPQ, SLC4A1AP, LDHA, STK38, OPA1, MYCBP, PVRIG, HK1, BDNF, TMX4, NRXN3, ZNF365, LRRC1, PGK1, CLN3, SYT9, TUBG1, DGUOK, DHODH, SNRNP48, NRIP2, PDE4DIP, AGT, TRIP10, SLC12A1, SPRED3, GPCPD1, ANAPC13, SEMA3G, CEP152, PROX2, CABYR, CHP1, UHRF1, NRSN2, HMGCR, SOHLH1, MXRA8, FAM131A, TIMELESS, SAMD4A, TMEM121B, DYNC2LI1, DLG3, SLC39A11, TRIM54, ABCD4, SHC3, GCKR, MTG1, RASSF3, ANAPC16, E2F3, NKD1, NUCB1, PHF24, ZIC5, SST, EID1, ATOH8, SDSL, EXTL1, GABARAPL1, PCDHGC5, LIMK1, ECHS1, SORCS3, SLC4A2, PPEF1, RAF1, VWA5B2, MAGEF1, CCNJL, WEE1, ACOT7, CHN2, PCSK1N, PFN2, KAZALD1, TEP1, BEX5, REXO5, ABCC11, SMAD4, RBM3, CCKBR, CDC123, TOX2, PPP1R14C, S100A16, TFDP2, MRPL38, GSTA4, CXXC1, HPCA, BRINP2, CFAP263, NEUROD6, SULT4A1, PDZD11, ZNF704, NRN1, IL3RA, TFEB, ADAM11, PRRG4, GALR1, CHST3, NAT14, LANCL2, SLC25A25, TUBB4B, SH2D5, STARD10, LDOC1, UPP1, F8, UBXN10, NAA16, GPR3, ZNF652, ANXA6, RAD52, USP31, ATOH7, PNMA8B, CALM3, RXRA, MAGED2, PNPT1, ADRA1D, FKBP5, PCSK1, CA2, PPDPF, SLC45A1, BABAM2, NCALD, NOXA1, MINDY1, APEX1, LIME1, STX1B, ENO2, TOB2, C6orf118, HSD17B8, DDOST, RNF169, COL5A2, CPNE6, GFRA2, CD38, ZDHHC11, FHAD1, MRPL2, FEN1, PAN2, PRKAG1, RAB34, ATAD3C, ZNF814, COG1, TM2D2, RSAD2, FOXN3, SV2A, COL6A6, ANKMY2, VDAC1, TIPRL, PFKM, CCDC188, RGS20, PAK1, MRPL55, CTXN1, ATP5F1B, PPP2R1B, FARSB, PPFIBP2, BEX3, ROBO2, PPP1R2, GOLGA8B, TRAPPC5, IARS1, ZFR2, NRSN1, PA2G4, MYO18A, PCDHAC2, SMIM10L2A, SUN2, EXOC3L1, TCEAL2, MRPL30, ASS1, GLTP, ZIC2, H2BC15, TECTA, FAM13B, PLCB1, RAB36, COX18, CSF1, WNT10B, PSG4, ATP6V1D, SPATA31H1, DDB2, PITPNA, CTHRC1, MST1, PHYHD1, ACADSB, CMPK2, KPTN, SLC8A3, ZNF441, AUP1, SH2D7, SLC6A9, IDH2, SH2D3C, CHL1, ZBTB34, SAMHD1, EFR3B, PRPF19, ALPL, GADD45A, EGR1, TUBA4A, ALDH5A1, PSG7, THNSL1, MED29, SELE, LDLRAP1, IFITM1, BASP1, VSTM2L, HSPA6, SV2B, HP1BP3, MDH1, AP1S1, PSG6, RND3, CLBA1, SLC30A3, FAT2, SHROOM1, CALY, SIRT7, IL16, PPP2R1A, ITGA10, LRRC73, DUSP2, NPTX2, MYSM1, SLC25A48, SORCS1, CDC37, SERPINF1, RCC1, ETV5, CHCHD10, TMC6, BDH1, ITGB8, SLC25A5, ARAP1, SPOUT1, SNCA, BOK, SOX18, SPTBN5, CACNG3, PGAM1, MPPED2, MRPS21, SEPHS2, WNT1, SCUBE3, PCYOX1L, LYNX1, KIFBP, ZNF692, GSKIP, NDFIP1, ADSL, PPFIA2, ARL4D, NFKBIA, NGEF, IGFN1, GLDC, UCHL1, RTL8C, RAB29, SNCB, KIF1C, CDK18, REEP6, PRDM2, SLC35G6, RBM48, HBP1, IQGAP3, IL36R, WBP11, RGCC, PREP, ICA1, CLSTN3, GOLT1B, ATP13A2, ARSG, MORN3, TAGLN3, KANSL1L, CAPNS1, ASPRV1, JADE3, GAPDH, CAMK1G, SARDH, ACP2, FAM222A, LRATD2, HEBP2, PCDH1, FOXO4, TRAPPC1, ANO3, CAPS, HSD17B1, MAX, GLOD4, ADGRA1, SPDYA, SLC6A17, ST6GAL2, CHRM1, MARCHF4, POLE2, ZCCHC8, CFAP221, SPARCL1, CACNG8, DUSP4, SPTSSB, HPRT1, GCNT4, NOS2, CEL, ALDOC, ENC1, SLC9A1, CTDSP2, CD8B2, ZBED6, SLC4A9, TUBB, MSC, OVOL3, GBP4, IRAK2, NAA80, ZBTB44, SLC45A3, LGMN, FOSB, PPP4R2, DNAJC9, SLC38A2, SCG3, RAB3A, PRSS35, PLPP2, MMP24OS, DDIT4, WDR46, ZCCHC17, SFN, BFSP1, VPS25, CHCHD6, CHRNB2, NARS1, ARMCX5, CTBP2, NIPAL2, MID1IP1, DYNC1I1, CLK1, RHEBL1, RASA4, ARF3, ZDHHC23, PTOV1, LRRC20, PRKCG, ACTN3, TPI1, TPRN, RGS7, SUSD4, CLDN15, CCDC191, DIRAS1, MTARC2, GNRH1, CDK5R2, SCN3B, PAMR1, KIF17, SLC67A1, CDK2AP1, FANCB, LAMB1, MAGED1, SYTL2, ADAMTS2, MXI1, ATP5PB, RNASEH2C, NDE1, SACK1H, UBLCP1, ZNF701, ATP5PD, ARRDC2, UNC80, ETNPPL, GAD1, COL25A1, C3orf80, CRMP1, USP5, GABRA1, ACACB, FOXC2, ANGPTL4, PAM, SPACDR, C17orf107, COX7B, GOT1, MPV17L2, KANK2, FXYD7, LYRM9, FOXJ1, FAM162A, BMI1, RASL10A, TTC31, POGK, ARL17A, HMGB3, TUBA1B, CIP2A, TXN2, PRKAR1B, MTHFD1, TMEM160, GRM4, PGPEP1, CRYM, ZMAT2, RND1, WSCD1, RND2, DNAH11, EDF1, RBL1, PRPF4, FH, PNMA6A, SLC7A9, CYP2E1, MITD1, ANKRD37, DHRS11, DOCK5, COL12A1, EBNA1BP2, TEKT2, CYCS, EID2, GPRASP1, MCHR1, DDX24, ZNRD2, KLHDC9, CTNS, GPM6A, MYBBP1A, NDUFB5, SEZ6L2, NFKB1, CARTPT, RTF1, MAS1, COX8A, TSC22D3, WARS1, PNMA3, QDPR, ZNF431, MPO, GALNT11, TSPAN7, IL17RB, EFHD2, RBP1, PTPN3, CBLN1, MDGA1, ZNF215, CSRP1, SERPINI1, AZGP1, IL4I1, TIMM10, ZNF710, PTPRQ, SYT12, IKZF2, COPS7A, ETS2, ATP6V1E1, ODAD3, SPEF1, GRM8, RTN1, LETMD1, LSM4, PRKACA, RPH3A, DPP6, DDX41, BAAT, MLIP, CLEC2L, GHITM, PSMB2, CPT1B, ANKRD24, KLF15, ARPC5L, ANKRD42, RCAN2, PLA2G4B, PEX14, ISG15, SNAP25, DDB1, HDAC4, CCDC184, SNX10, TRIB1, CES2, TAC1, TFCP2L1, POGLUT2, HES5, KIZ, ADAM21, JDP2, PRMT8, CDC42BPG, SUB1, EEF1D, FBXO9, OLFM3, ABCB6, TAMALIN, MAGEE1, ESYT1, ZNF750, MRPL32, IL1RAP, TARBP1, BEX4, GDAP1, GRIA3, CHGB, AMT, RSKR, SASH1, TCP11L2, PWP1, PRF1, MITF, CCN3, CYP2B6, BEX1, ABHD11, BMPER, SYT5, SPATA2L, DPH2, ZNF765, AGBL1, DNAJA2, FNDC10, CCDC154, KCNIP1, CRY2, ATP6V1G1, CHMP1B, INHA, ATM, SAMD11, FNDC4, DUSP6, DNAAF8, RABEPK, TFRC, ACO2, LRRC46, MUC5B, GPI, FAM241B, ATP5F1A, DNASE1L2, KIF19, SLC5A3, ALG12, DLD, FAM174A, PLOD1, SELENOP, TMPRSS5, CIAPIN1, SLC5A11, RPRML, MCM6, NAP1L5, GLP2R, RASA4B, ATP6V1G2, RGS4, PNMA5, DNA2, NUPR1, LLGL2, TMCC2, KLF10, SMG9, PTPRN2, ARK2C, CKAP4, MDH2, CFAP184, KIAA1958, MCM7, PRKX, PCDH8, CCDC117, SYP, TSPYL5, DCHS2, TP53I3, PRKCE, KIAA0319, MPST, TUBB2B, LBX2, NDUFS3, MRPL28, NLRP3, ABCC12, LRPPRC, PDP1, SRRM5, PNPLA3, ZRANB3, COG8, RHOQ, C5orf22, EMD, OCA2, WBP2, TRIM62, ZNF577, GFUS, APLP2, C1orf226, DCLK1, DUSP5, FZD9, POLDIP3, F3, ZNF565, XRCC3, TSNAX, SMTN, PPP1CC, RENBP, TMEM59L, GSS, H2BC12, SEPTIN6, SPRYD3, NUDT18, NETO1, SPCS1, SLC16A6, DOC2A, EGR2, NMNAT2, C1QL3, RBM38, EGR4, PSG8, SHISA2, CARHSP1, ZNF449, HSPB7, CAMTA1, NFKBIE, LHX4, CPM, KREMEN2, PLOD3, ARF5, BZW2, HERC6, BCAS2, ZNF711, FJX1, MS4A14, SPECC1L, CERS4, PROC, HPN, CLEC18A, ARHGDIA, COL8A2, TPBGL, FKBP9, BCAT2, PRDX2, CHRM5, TRPA1, SVOP, CEP295NL, HTR6, ABCA8, NDUFA5, USP11, SELENOH, LZTS1, TAFA4, SFTPA1, KCNF1, PDE7B, PLK4, NELL1, DGKB, STAT1, ZBTB16, PNPO, FIBP, AMIGO2, EML6, PLCG1, CSF3, TMEM130, LRP8, CSMD1, PKM, RELA, MDH1B, SH2D6, ZBBX, SERPINA5, NT5E, PHF19, DLGAP1, RFTN2, JUP, ARC, SERHL2, PIGZ, FABP5, EGR3, MTCH2, BEX2, GPATCH2, SIRT1, NCOA5, ITGB5, MCM8, LSS, STOML1, PYGB, FAM163B, HTR3B, HNRNPH2, DDX25, ALOX15B, NPTXR, KCNV1, STON1, PLK2, SPACA6, EOGT, PTH2R, SPATA46, P2RX7, HES4, TMEM150C, PNKD, RTL1, PTK2B, HIP1, TCEAL6, ETV4, CYP2C8, SIRAL2, TUBB1, OPN3, IP6K3, NEFL, ZBTB40, IPCEF1, SMIM10L2B, XRCC6, CLIP3, CLDN9, MCM4, STMN3, RELL2, PRRT2, ZNF488, TUBB2A, NIPSNAP1, NOP58, NAP1L3, HAUS5, CYP4F11, SLC25A3, CTSO, TASP1, MOAP1, MARCHF8, DRP2, AHNAK2, ZIC4, GDF11, MICOS13, PWWP2A, GAP43, DDIT4L, RWDD2B, STX1A, STAG1, KATNB1, CRAT, CACNB1, OTUB1, ATP6AP2, PMS2, PTGS2, NRP1, VGF, STAT4, EXT1, MAP10, TPM3, MRPS6, CAP2, SMG5, IL33, SDS, MAVS, TCAP, ZIC1, RNFT2, BHLHE40, ADCYAP1, AKR1C2, CCNE2, GPC1, GLUD1, HIF3A, DHFR, CLN6, ABCA6, GNG3, OR7A5, SPATC1, C4orf54, SERPINF2, CHMP4B, TCEAL5, ARL6IP6, VSNL1, CDC42, SERPINE2, LY6E, IER5, SOWAHB, CGN, CCNA2, SGTB, PIGP, BMP1, MTSS2, TGFBR3L, ZFYVE19, CARD8, BEND5, KCNB2, NAP1L2, MAMDC4, LRTM2, ACTG1, DNASE1, ATP5MC3, CDKN2C, ELN, S100A4, OTOGL, FLCN, PPME1, TXN, ASMTL, CLN5, HEY1, SCG5, MAP7D2, CEND1, FAM81A, CLEC18B, DNAJC5G, ZC3H12C, ARF1
Column: Table_2.XLSX-DEGs_from_each_comparison-GSE104704_Old
Caption: healthy brain samples, and 16,810 DEGs (79.76%) were reported in at least two comparisons (**Supplementary File S2**)  The DEGs from each comparison  Click here for additional data file

Genes (9): VGLL3, CUX2, POSTN, MGAT5B, KIT, LBH, TESPA1, TAC1, ARHGAP36
Column: Table_2.XLSX-DEGs_from_each_comparison-GSE67333
Caption: healthy brain samples, and 16,810 DEGs (79.76%) were reported in at least two comparisons (**Supplementary File S2**)  The DEGs from each comparison  Click here for additional data file

Genes (26): STUB1, PSMC1, NEDD8, ERN1, ATXN1, UCHL3, ATXN7, UBE2D2, ATG5, MS4A4A, PRKN, PICALM, EIF2AK3, SQSTM1, ABI3, TREM2, BECN1, ATXN3, TMEM259, PLCG2, XBP1, ATG7, ATG12, MTOR, TFEB, UCHL1
Column: fnins-14-00209.nxml--Genes
Caption: al., 2017. Multiple DEGs involved in Aβ clearance were found statistically significant in meta-analysis (**Table 4**)  The dysregulated status of genes involved in ubiquitin-proteasome system, autophagy, and unfolded-protein response for Aβ clearancePRKNUCHL1UCHL3PSMC1UBE2D2STUB1NEDD8ATXN1ATXN3ATXN7BECN1MTORTFEBATG5ATG7TREM2MS4A4APLCG2ABI3ATG12PICALMSQSTM1ERN1EIF2AK3TMEM259XBP1

Paper: PMC7083177 (part 5 of 5)
